Paper: PMC9273207 (part 1 of 2)
Source: Rummagene, which extracts columns of genes from supplementary tables. Genes are given as human symbols even where the study used another organism, and not in the table's order.

Column: Table_1.xlsx-Supplementary_File_1-Unnamed_1
Caption: ICI score groups through the chi-square test conducted by the maftools R package ( **Supplementary File 7**)  The somatic gene mutations between high and low ICI groups with TCGA-BRCA cohort  Click here for additional data file
Genes (28): ABAT, ABCD1, ABHD3, ACADM, ACAP1, ACP5, ACTN4, ADAM28, ADAMTS3, ADRM1, AICDA, AIF1, AIM2, AKT3, ASB2, ASGR2, ATM, B3GAT1, BTN2A2, CBX6, CCL3L1, CCR2, CD22, CD70, CREB5, CYP27A1, GIPR, IL17A

Column: Table_1.xlsx-Supplementary_File_1-Unnamed_2
Genes (27): ADAM12, AHCYL1, AHNAK, AHSA1, APOL3, AQP9, AXL, BIRC3, C1QC, CASP3, CCL1, CCNA2, CD101, CD14, CD180, CD72, CDA, CDK5R1, CFP, CPA3, CSRP2, CYBB, DAB2, DDX55, IL17RA, SMCO4, TBX21

Column: Table_1.xlsx-Supplementary_File_1-Unnamed_3
Genes (27): ADAM8, ADCY9, ALDH1A2, ARHGAP10, ASGR1, BRIP1, BST2, BTN3A2, C1GALT1C1, C2CD4A, C5orf15, CAPG, CASQ1, CCL14, CD109, CD2, CD79B, CDKN3, CHST15, CLEC5A, CMA1, DAPK1, DDX17, DYRK2, IRAG2, NIBAN3, PDCD1

Column: Table_1.xlsx-Supplementary_File_1-Unnamed_4
Genes (28): AHCYL2, ALDH3A2, AQP3, ATP10D, BCL6, BLK, C1orf54, C2CD4B, CCL20, CCL23, CCL3L3, CCT6B, CD1D, CD300E, CD86, CDH2, CDHR1, CLCN5, CNPY3, CTSG, DLC1, F13A1, FCRL1, FOSB, FOXP3, HIGD1A, RPL37A, S100A12

Column: Table_1.xlsx-Supplementary_File_1-Unnamed_5
Genes (28): ALCAM, ALDH9A1, APOBEC3A, ARHGAP15, C3AR1, CA2, CARD8, CCL26, CCL4, CD19, CD200, CD207, CD37, CNPY4, CRTAM, CXCR4, DARS1, DCAF12, DNAJC12, ENPP1, FCER1G, FCRL3, IDH3A, ITGA4, NOTCH3, PGGHG, RRP12, UPK3A

Column: Table_1.xlsx-Supplementary_File_1-Unnamed_6
Genes (28): ACTG1, AKR7A3, ALOX15, B3GALNT1, BMI1, CASP5, CCL18, CCL5, CCR5, CD300LB, CD302, CD3D, CD83, CPM, CREB1, CSF2RA, DOCK9, DRC2, DUSP6, DYNLL1, FCER1A, FCGR2A, FCGR3B, FCRL5, GPR183, IL3RA, L1CAM, MS4A1

Column: Table_1.xlsx-Supplementary_File_1-Unnamed_7
Genes (28): AMT, ANXA5, ATP5F1B, BBS12, BZW2, CCNB1, CD160, CD209, CD3E, CD84, CEACAM3, CNR1, CRTC2, CTSZ, EXOSC9, FCGR2B, FCN1, FCRL4, FCRLA, FGF7, GNAI1, GPR137B, GPRC5C, LIPA, MAGED1, MMP25, NR4A3, TNFRSF17

Column: Table_1.xlsx-Supplementary_File_1-Unnamed_8
Genes (26): ARL1, ATP5MG, ATP6V1B2, BST1, CCR7, CD33, CD3G, CD55, CD63, CNR2, CRTC3, CXCL1, EZH2, FCGR3A, FGF2, FKBP4, FTL, GRIN1, HAL, HDAC9, IL17C, LAMP3, LRP1, MYC, NUCB2, ST3GAL6

Column: Table_1.xlsx-Supplementary_File_1-Unnamed_9
Genes (28): ATIC, ATP6V1A, CD151, CD36, CD69, CFL1, CFLAR, COL4A1, CSF2, CYTH1, DEPDC5, DUSP2, EIF1, FERMT3, GDE1, GLUD1, GNG7, GPR18, HDGFL2, HLA-DQA1, HLA-E, HSPA6, IL17F, INKA2, LRRC42, NRP2, OFD1, RUNX2

Column: Table_1.xlsx-Supplementary_File_1-Unnamed_10
Genes (28): ATP5F1A, BCL2L1, CD47, CD8A, CDK5, CEBPA, CMKLR1, CYLD, DAXX, DAZAP2, EIF4A1, ESCO2, FFAR2, GM2A, GPSM3, HVCN1, IL17RC, IL34, ITGA9, KLRC1, KRT86, MARCO, MICAL3, OGT, OSBPL1A, PDE6C, PORCN, SORL1

Column: Table_1.xlsx-Supplementary_File_1-Unnamed_11
Genes (28): ADA2, C1QB, CAPZA1, CD48, CETN3, CTBS, DAPP1, DGKH, ELMO2, ETS1, FPR1, FUT4, GUSB, IL10RB, IL17RE, IL18BP, MAK, MLST8, MMP12, NCOA4, PDE4B, PDIA4, PKD2L2, PSMC4, RNASE3, RUBCN, SOX5, SPIB

Column: Table_1.xlsx-Supplementary_File_1-Unnamed_12
Genes (27): CD52, CLEC10A, CSE1L, CXCR1, DLL4, ELMOD3, EXO1, FCRL6, FPR2, FYN, GPR65, HLA-DOB, ICAM2, IL1RN, IL23A, IL4R, KLRF1, LILRA5, MNDA, NCF1, NEFL, PHLDA1, S100A4, SERTAD2, SNURF, STAT5A, UPP1

Column: Table_1.xlsx-Supplementary_File_1-Unnamed_13
Genes (26): CD53, CLEC4A, DPYD, ENTPD5, EXOC6, FLT3LG, FRAT2, GEMIN6, GLIPR1, HIVEP2, IL21R, IL32, IL5RA, ILDR1, ITGAL, LGALS1, MRC1, NOL11, PDGFRL, PLA2G4A, RDX, SIGLEC8, SIRPA, SPCS3, STAT5B, STEAP4

Column: Table_1.xlsx-Supplementary_File_1-Unnamed_14
Genes (28): CCNA1, CD59, CSF1R, ERBB3, GNLY, GPR27, GSS, GZMM, IARS1, ITGAM, KIR2DS1, LAMP2, LONRF3, MAPK7, MARCKSL1, METTL21A, MGAM, MS4A6A, NTRK1, P2RY10, P2RY14, PNOC, PTGS1, RAB27B, RRAGD, SLC6A4, TLR9, TMED2

Column: Table_1.xlsx-Supplementary_File_1-Unnamed_15
Genes (27): BTNL8, C5AR2, CD6, CEACAM8, CTSS, DACH1, ENG, F11R, FCRL2, GPT2, HAPLN3, IFITM2, ITK, KIR2DS2, KLHL7, LILRB5, MBP, PARVG, PELO, PTGS2, RARA, RBMS3, REPS1, SH2D6, SP100, TACSTD2, TOGARAM2

Column: Table_1.xlsx-Supplementary_File_1-Unnamed_16
Genes (26): BACH2, CD68, CLIC2, CXCR2, DAPK2, EGR3, FCAR, GZMA, HLA-DMB, INPP5F, ITGB1, KIF11, KIR2DS5, KLRG1, KRT80, MMP15, NOS2, PLEK, PSAP, RNASE2, RNF125, RNF128, SCG2, SYNM, TNIP2, TXNIP

Column: Table_1.xlsx-Supplementary_File_1-Unnamed_17
Genes (26): ABCA1, ADGRE3, CAVIN2, CD7, COX7A2L, CR2, CYRIA, DPP4, GZMH, HLA-DPA1, HSPA4, IGF1, ITGB2, KNTC1, LAMC1, MS4A2, PILRA, PNPLA6, PRSS23, PTGER2, RAB38, SIGLEC1, SRA1, STAP1, TMPRSS3, TNFRSF10C

Column: Table_1.xlsx-Supplementary_File_1-Unnamed_18
Genes (23): ABCB1, BASP1, CD96, CREB3L4, FASLG, GATA3, GZMK, HLA-DPB1, HSPB6, ITGA2B, KLF5, LCORL, LRRC32, NUF2, PLAU, PTGES2, PTGIR, SIGLEC14, TAGAP, TCL1A, TMBIM6, TNFRSF11A, TNFRSF6B

Column: Table_1.xlsx-Supplementary_File_1-Unnamed_19
Genes (23): ADAMTS12, AKNA, BIRC5, CFHR3, CSF1, CSF3R, FCGR1A, GABARAP, IFI16, IGSF6, IL2RB, ISM2, LMNB1, LSP1, MC5R, PQBP1, PRC1, S100A8, SIGLEC6, ST8SIA4, TOX4, TREM1, ZCCHC2

Column: Table_1.xlsx-Supplementary_File_1-Unnamed_20
Genes (21): ANK1, ARHGAP25, CDC25C, CHRM3, CSNK2A2, FN1, GPX1, HK3, ITIH2, LCK, LIME1, MICA, NDUFB9, PSAT1, S100A9, SLC18A2, STAB1, TAL1, TEX264, TREML1, UBA52

Column: Table_1.xlsx-Supplementary_File_1-Unnamed_21
Genes (20): AMPD2, ANKRD22, CCL21, CDC7, CLEC7A, CSTA, FSTL1, IKZF1, KDM4C, KRT23, LTK, MPL, MPZL1, NCAM1, PKM, RGS1, RHOA, TFEC, ULBP1, VNN1

Column: Table_1.xlsx-Supplementary_File_1-Unnamed_22
Genes (18): B3GALT2, CD27, CENPF, CLTB, COL23A1, CSTB, FABP1, FES, FUCA1, KIR2DS4, NCR2, NFKBIA, NKG7, PROK2, RTKN2, SFXN3, SLC25A37, TIPIN

Column: Table_1.xlsx-Supplementary_File_1-Unnamed_23
Genes (18): C1orf162, CAMTA1, CD38, COL4A4, CTPS1, CXCR6, FABP5, GBP3, KIRREL3, NPL, NRP1, PIK3IP1, RALB, SAMSN1, SETD7, SIRPG, TNFSF14, TPK1

Column: Table_1.xlsx-Supplementary_File_1-Unnamed_24
Genes (17): CCR9, CLEC17A, COL5A3, CTSD, DHFR, FADD, FZD2, GLS2, PDCD1LG2, PTRH2, RETNLB, SDCBP, SELL, SIK1, SMAD4, TREML4, UQCRB

Column: Table_1.xlsx-Supplementary_File_1-Unnamed_25
Genes (17): CD40, CLEC9A, DAB1, EVI5, FST, GASK1B, GRB2, MFAP3L, NFATC2IP, PDCD6, RNF141, STX4, TIMM13, TRAT1, TRIB2, USP9Y, VNN2

Column: Table_1.xlsx-Supplementary_File_1-Unnamed_26
Genes (14): DLEU7, GATA2, GSTA4, HNMT, LST1, MICB, MINPP1, PRDX1, PTGDR2, SEC14L1, TRADD, WIPF1, XPO6, ZAP70

Column: Table_1.xlsx-Supplementary_File_1-Unnamed_27
Genes (13): BCL2, CLEC4C, DOC2B, GMPR, HELLS, IFT80, KIR2DL1, MSRB1, RAE1, RPS24, SLC15A3, VIM, ZCRB1

Column: Table_1.xlsx-Supplementary_File_1-Unnamed_28
Genes (11): CD4, CDC5L, EMP1, EMP3, HDC, IL26, KIR2DL3, RAET1E, RPS7, TNFAIP2, XRCC6

Column: Table_1.xlsx-Supplementary_File_1-Unnamed_29
Genes (10): CD300LF, F12, FGF18, HEY1, KIR3DL1, LAIR2, NME8, RPS9, SIGLEC7, UBD

Column: Table_1.xlsx-Supplementary_File_1-Unnamed_30
Genes (9): ABTB1, ACTR3, DBNL, FRMD4A, FURIN, FUT5, HOXA1, KIR3DL2, SIGLEC9

Column: Table_1.xlsx-Supplementary_File_1-Unnamed_31
Genes (9): CCL13, CRYBB1, FZR1, GAB3, HS2ST1, KLHL21, NCR1, RAB1A, TYRO3

Column: Table_1.xlsx-Supplementary_File_1-Unnamed_32
Genes (7): CHST12, FOSL1, GATM, HRH1, HS3ST1, PHRF1, SLA

Column: Table_1.xlsx-Supplementary_File_1-Unnamed_33
Genes (7): BCL11B, CLIC3, GFPT2, HLA-DQA2, IGFBP5, TSLP, WNT5B

Column: Table_1.xlsx-Supplementary_File_1-Unnamed_34
Genes (6): CDH3, GPR25, IVNS1ABP, KANK2, SIGLEC5, SLC7A7

Column: Table_1.xlsx-Supplementary_File_1-Unnamed_35
Genes (6): GREM2, KIR2DL2, LDB3, MYL6B, SLAMF9, SPP1

Column: Table_1.xlsx-Supplementary_File_3-Supplementary_File_3_Different_expressional_genes_among_the_distinct_ICI_phenotypes
Genes (355): ABCD2, ACAP1, ACE2, ACKR1, ACY3, ADAMDEC1, AIM2, ANK1, AOAH, APLP1, ARHGAP36, ARHGAP9, ARRDC5, ASCL1, ATRNL1, B3GALT2, BANK1, BCHE, BHLHE22, BLK, BMP5, BRINP2, BTLA, C11orf21, C16orf54, C6orf15, C7, CA4, CADPS, CARD11, CASP5, CCDC196, CCL13, CCL17, CCL19, CCL21, CCL5, CCR2, CCR4, CCR5, CD163, CD19, CD1B, CD1C, CD1E, CD2, CD200R1, CD209, CD226, CD247, CD27, CD28, CD37, CD38, CD3D, CD3E, CD3G, CD40LG, CD48, CD5, CD52, CD53, CD6, CD69, CD7, CD79A, CD79B, CD8A, CD96, CELF4, CGA, CHGB, CHIT1, CHRDL2, CHRNB2, CKM, CLDN18, CLEC10A, CLEC17A, CNR2, COL2A1, CPB1, CR1, CR2, CRABP1, CRTAM, CSF2RB, CST7, CST9, CTLA4, CTSW, CXCL11, CXCL9, CXCR3, CXCR6, CYBB, CYP24A1, CYP2A6, DMBT1, DNASE1L3, DNER, DOCK2, DOK2, DPT, DRD2, DTHD1, EGFL6, ENHO, EOMES, EPHA7, EPYC, EVI2B, EYA1, FABP4, FABP7, FAM181B, FASLG, FCER2, FCGR3B, FCN1, FCRL1, FCRL2, FCRL3, FCRL5, FCRL6, FCRLA, FCRLB, FGD2, FGF10, FGF14, FGL2, FPR2, FUT7, FYB1, GBP5, GDNF, GIMAP5, GLYAT, GNG3, GNG4, GPR12, GPR171, GPR174, GPR18, GPR26, GPR88, GRAP2, GRIA1, GRIK1, GSTM5, GZMA, GZMB, GZMH, GZMK, GZMM, HDC, HLA-DOA, HLA-DQA1, HLA-DQA2, HSD11B1, IBSP, ICAM3, ICOS, IFNG, IGLL5, IGSF1, IKZF1, IL10RA, IL12B, IL12RB1, IL16, IL18RAP, IL21R, IL2RG, IL6, IL7R, IL9R, INSYN2A, IRF4, IRF8, ITIH2, ITK, JAK3, JAML, JCHAIN, KCNA3, KCNC1, KCNC2, KIRREL2, KLHL6, KLK14, KLRB1, KLRD1, KLRK1, KRT1, KRT4, KRT83, LAIR2, LAX1, LCK, LEFTY1, LEP, LILRA4, LILRB5, LRTM2, LTA, LTB, LY9, LYZ, MAP4K1, MEI1, MLC1, MMP1, MMP13, MPEG1, MS4A1, MUC2, MUC4, MUC6, MYH1, MYH4, MYT1, NCKAP1L, NCR3, NIBAN3, NKG7, NMU, NPTX1, NUGGC, OLFM4, OPRPN, OR2I1, P2RX1, P2RY8, PARP15, PAX5, PCSK1, PCSK1N, PDCD1, PDCD1LG2, PENK, PHF21B, PHGR1, PHKG1, PI16, PIK3CG, PLA2G2D, PLAC8, PLEK, PNMT, PNOC, POU2AF1, PRF1, PRKCB, PRR4, PRSS35, PSTPIP1, PTGDS, PTPN7, PTPRC, PVALB, PYHIN1, PZP, RASAL3, RASGRP2, RIPOR2, RLN2, RPL3L, RTBDN, RTL9, RUNDC3A, S1PR4, SAMD3, SASH3, SCG2, SCGB2A1, SCGN, SCIMP, SCML4, SERPINA6, SFRP4, SH2D1A, SIGLEC12, SIRPG, SIT1, SLA2, SLAMF1, SLAMF6, SLAMF7, SLAMF8, SLC22A3, SLC27A2, SLC8A2, SLFN12L, SLIT1, SMCO3, SNAP25, SNX20, SP140, SPDYC, SPIB, SPIN2A, SPN, SPOCK2, SSTR1, SSTR3, STAP1, STAT4, SULT1B1, SYP, TAT, TBC1D10C, TBX21, TCL1A, TESPA1, TFEC, THEMIS, TIFAB, TIGIT, TIMD4, TLR10, TLR7, TLR8, TMC8, TMEM145, TMEM179, TMIGD2, TNFRSF13B, TNFRSF13C, TNFRSF17, TNFRSF9, TNFSF14, TPSD1, TRABD2A, TRAT1, TREML2, TRH, TTC24, UBASH3A, UNC13A, VMO1, VPREB3, VSTM2A, WDFY4, WDR72, WIF1, XCL2, XCR1, XIRP1, ZAP70, ZBED2, ZC3H12D, ZNF683, ZNF831, ZPLD1

Column: Table_1.xlsx-Supplementary_File_3-Unnamed_8
Genes (646): A2ML1, AANAT, ABCC2, ACAP1, ACE2, ACHE, ACOD1, ACSBG1, ACSL6, ACTL8, ACTN3, ADAMDEC1, ADGRE3, ADGRG5, AGXT, AICDA, AIM2, AKR1B15, ALKAL2, ALX1, AMN, AMTN, APOBEC3A, AQP2, ARHGAP9, ARPP21, ARRDC5, ART3, ASB2, ATP1A2, ATP2B2, BANK1, BARX1, BATF2, BCL11A, BCL11B, BCL2A1, BEND4, BGLAP, BLACAT1, BLK, BNC1, BPIFB2, BSND, BTLA, BTN1A1, C11orf21, C11orf86, C1QA, C1QL2, C1QL4, C4BPA, C6orf15, CA6, CA9, CACNA1B, CALHM6, CALY, CAPN6, CARD11, CARMIL2, CASP5, CCDC196, CCDC88B, CCKBR, CCL13, CCL17, CCL18, CCL19, CCL24, CCL25, CCL5, CCL7, CCR2, CCR5, CCR7, CD19, CD1B, CD2, CD244, CD247, CD27, CD37, CD38, CD3D, CD3E, CD3G, CD40LG, CD48, CD5, CD52, CD6, CD7, CD72, CD79A, CD79B, CD8A, CD8B, CD96, CDH15, CDH19, CDH2, CDHR1, CDHR5, CDKN2A, CEACAM4, CEACAM5, CEP295NL, CERS3, CFP, CHGA, CHGB, CHIT1, CHODL, CHRDL2, CHRNA9, CIITA, CIMAP1D, CLDN16, CLDN18, CLEC10A, CLEC17A, CLEC4C, CLEC4D, CLEC4E, CLEC6A, CLNK, CMTM5, CNGA2, CNNM1, CNR2, COL11A2, COL19A1, COL26A1, COL9A1, COL9A3, CORO1A, CPA4, CPB1, CR1, CR1L, CR2, CREB3L3, CRISP2, CRISP3, CRTAM, CSAG1, CSF3, CSMD3, CSN3, CST7, CST9, CST9L, CTLA4, CTSE, CTSW, CWH43, CXCL1, CXCL10, CXCL11, CXCL5, CXCL9, CXCR3, CXCR5, CXCR6, CXorf65, CYP8B1, CYTIP, DAZL, DCHS2, DIPK1C, DKK1, DLK1, DLX6, DMBT1, DMP1, DMRT1, DMRTA2, DNAJC5B, DOK2, DPYSL5, DUSP9, EBI3, ECEL1, EN1, EOMES, ERICH5, ERVFRD-1, ETV7, EXOC3L4, FABP7, FASLG, FBN3, FCAMR, FCER2, FCN1, FCRL1, FCRL2, FCRL3, FCRL5, FCRL6, FCRLA, FDCSP, FERMT1, FGFBP1, FGFBP2, FGL1, FOXC1, FOXL2, FOXP3, FPR2, FSD1, FUT7, FXYD7, FZD9, GABBR2, GABRA5, GABRG3, GABRP, GBP1, GBP4, GBP5, GBP6, GCGR, GDA, GDF5, GDF9, GFI1, GJB3, GJB6, GNG3, GNLY, GP1BA, GPR12, GPR171, GPR174, GPR18, GPR25, GPR26, GPR55, GRIA1, GRIA3, GSDMC, GSTM5, GTSF1L, GZMA, GZMB, GZMH, GZMK, GZMM, H1-4, H4C3, HABP2, HAPLN3, HCST, HEATR9, HEPHL1, HK3, HKDC1, HLA-DOB, HLA-F, HLA-G, HMSD, HORMAD1, HOXD13, HPDL, HRCT1, HS3ST5, HTR3A, HTR6, IBSP, ICAM3, ICOS, IDO1, IDO2, IFITM5, IFNG, IFNL1, IFNL2, IFNL3, IGF2BP3, IGLL1, IGLL5, IGSF23, IKZF3, IL12B, IL12RB1, IL12RB2, IL18RAP, IL1A, IL1R2, IL2, IL20RB, IL21, IL21R, IL2RA, IL2RB, IL2RG, IL4I1, IL7R, INA, IP6K3, IRF4, IRX6, ISL2, ITGB7, ITK, ITPRID1, IVL, JAK3, JAML, JSRP1, KBTBD12, KCNA3, KCNE5, KCNG1, KCNJ10, KCNK12, KCNK7, KCNS1, KCTD14, KIF1A, KIR2DL3, KIR2DL4, KIR3DL1, KIR3DL2, KIRREL2, KLHDC7B, KLHL34, KLK14, KLK3, KLK6, KLRB1, KLRC1, KLRK1, KRT1, KRT10, KRT12, KRT13, KRT16, KRT2, KRT33A, KRT4, KRT6A, KRT6C, KRT77, KRT79, KRT81, KRT83, KRTDAP, LACRT, LAG3, LAIR2, LAMP3, LAX1, LCK, LCN2, LCNL1, LCT, LEMD1, LGALS2, LGALS7B, LIMD2, LMO1, LPO, LTA, LTB, LY6D, LY9, LYZ, MAGEA12, MAGEA3, MAGEA4, MAGEA6, MAGEC1, MAL, MAP4K1, MAPK4, MARCHF11, MARCO, MATK, MATN4, MEI1, MEP1A, MEPE, MGAM, MGAM2, MMP12, MMP20, MMP7, MMP8, MMP9, MS4A1, MSLN, MUC21, MUC5AC, MYEOV, MYH1, MYH2, MYO1G, MYO3B, MYPN, MZB1, NCF1, NCR1, NCR3, NECAB1, NEUROG2, NIBAN3, NKG7, NKX1-2, NKX2-3, NKX2-5, NLRP5, NLRP7, NOL4, NPFFR1, NSG2, NT5DC4, NTS, NTSR1, NUGGC, NXPH1, OBP2A, OBP2B, ODAM, OGDHL, OLAH, OLFM4, OLIG1, OOEP, OR2I1, ORM1, ORM2, OTOF, OVCH1, OXER1, P2RX5, P2RY8, PADI1, PADI4, PARP15, PATL2, PAX5, PCARE, PCDH11X, PCDH8, PCP4, PCP4L1, PDCD1, PDIA2, PENK, PGLYRP4, PHKG1, PKP1, PLA2G2D, PLA2G4E, PLAC8, PLP1, PNMA3, PNOC, POMC, POPDC3, POU2AF1, POU3F1, POU4F1, PPP1R14C, PRF1, PRKCB, PRKCQ, PROM1, PRR18, PRR4, PRSS1, PRSS12, PRSS3, PRSS33, PSG9, PSMB9, PSORS1C2, PSTPIP1, PTCRA, PTGDS, PTPN7, PTPRC, PTX3, PVALB, PYHIN1, PZP, RAET1L, RAPSN, RARRES1, RASAL3, RASGRP2, RASSF4, RCOR2, RFPL4B, RGR, RGS20, RHCG, RNF222, ROS1, RSPO4, RTP5, RUFY4, RUNX3, S100A12, S100A2, S100A7A, S100A8, S100A9, S100G, S1PR4, SACK1A, SAMD3, SASH3, SBSN, SCEL, SCGB2A1, SCGB3A1, SCGB3A2, SCML4, SCRG1, SEC14L4, SELL, SEPTIN1, SERPINB7, SEZ6, SH2D1A, SH2D1B, SH2D2A, SH3GL3, SHD, SHISA3, SIGLEC12, SIM1, SIRPB1, SIRPG, SIT1, SLA2, SLAMF1, SLAMF6, SLAMF7, SLAMF8, SLC15A1, SLC18A1, SLC1A6, SLC22A31, SLC26A3, SLC26A9, SLC2A14, SLC34A2, SLC3A1, SLC4A10, SLC5A7, SLC6A14, SLC6A15, SLC6A2, SLCO5A1, SLFN12L, SLURP1, SMOC1, SMR3B, SMTNL1, SNX20, SOCS1, SOHLH1, SOX8, SP140, SPIB, SPINK5, SPOCK2, SPRR1A, SPRR1B, SPRR3, SSTR3, STAP1, STMN4, STRA8, SULT1E1, SYT8, TAFA1, TAFA3, TAP1, TBC1D10C, TBC1D3B, TBX21, TCL1A, TESPA1, THEMIS, TIFAB, TIGIT, TIMD4, TKTL1, TLR8, TM4SF4, TMC8, TMEM150B, TMEM171, TMIGD2, TNFRSF13B, TNFRSF13C, TNFRSF17, TNFRSF9, TNFSF11, TNFSF14, TNIP3, TNNT2, TOX, TRABD2A, TRAF3IP3, TRAT1, TREML2, TRH, TRIM55, TRIML2, TRPM5, TRPM8, TTC24, TXK, UBASH3A, UBD, UTS2, VGLL1, VMO1, VPREB3, VXN, WAS, WNT10A, WNT3A, WNT6, WNT7A, XCL1, XCL2, XCR1, XIRP1, ZAP70, ZBED2, ZBP1, ZBTB32, ZC3H12D, ZIC1, ZNF683, ZNF80, ZNF831, ZPLD1

Column: Table_1.xlsx-Supplementary_File_3-Unnamed_16
Genes (682): A2ML1, ABCA13, ABCC2, ACE2, ACP7, ACSL6, ACTL8, ACY3, ADAM12, ADAMTS16, ADCY8, ADD2, ADH1B, ADIPOQ, AGT, AKR1B15, ALDH3A1, ALDOB, ALKAL2, ALX1, ALX3, AMN, AMTN, ANK1, ANKLE1, ANTXRL, APELA, APLP1, APOA1, ARHGAP36, ARL9, ARSF, ART3, ART4, ASCL1, ASPHD1, ASPN, ATG9B, ATOH7, ATP12A, ATP1A3, ATP2B2, ATP2B3, B4GALNT2, BAIAP2L2, BARX1, BCAN, BCHE, BCL11A, BFSP2, BLACAT1, BMP5, BNC1, BPIFB2, BRINP2, BRINP3, BRSK2, BSND, BTN1A1, C11orf86, C12orf56, C1QL1, C1QL2, C1QL4, C1orf105, C1orf167, C2CD4A, C4BPA, C6, C6orf15, C8G, C8orf34, CA6, CA9, CABP7, CACNA1B, CADPS, CAMK2N2, CAMKV, CAPN6, CARTPT, CATSPERQ, CCDC80, CCER2, CCKAR, CCKBR, CCNE1, CD207, CDCA7, CDH19, CDH2, CDH4, CDHR5, CDK5R2, CDKN2A, CEACAM16, CEL, CELF3, CELF4, CERS1, CERS3, CFAP95, CGA, CHD5, CHGA, CHGB, CHODL, CHRDL2, CHRNA4, CHRNA9, CHRNB2, CHST4, CIDEC, CILP, CIMIP2C, CKB, CKM, CLCA2, CLDN10, CLDN6, CLDN9, CLEC2L, CLVS2, CMKLR2, CMTM5, CNGA2, CNNM1, COCH, COL10A1, COL11A1, COL11A2, COL12A1, COL14A1, COL19A1, COL1A2, COL22A1, COL26A1, COL2A1, COL3A1, COL5A2, COL9A1, COL9A3, CORIN, COX6A2, CPA4, CPB2, CPLX2, CRABP1, CRHR1, CRISP2, CRISP3, CRYBA2, CSAG1, CSN3, CTSV, CWH43, CXCL5, CXCR1, CYP24A1, CYP27C1, CYP2A13, CYP2A6, CYP2A7, CYP2B6, CYP2W1, CYP4F2, CYP4F3, DCD, DCHS2, DCN, DCX, DDN, DEFB1, DIO2, DIPK1C, DIRAS2, DISP3, DKK1, DLGAP3, DLK1, DLL3, DLX5, DLX6, DMRT1, DNER, DPP10, DPYSL5, DRD2, DSG3, DUSP26, DUSP9, ECEL1, ECM2, EDAR, EGFR, ELAVL3, ELF5, EN1, ENHO, ENTREP2, EPHA6, EPHA7, EPHA8, EPYC, ERFE, ERICH5, ETV3L, EXOC3L4, F13A1, FABP6, FABP7, FADS6, FAM131C, FAM135B, FAM153A, FAP, FATE1, FBN1, FBN3, FBXO2, FBXW10, FCRLB, FDCSP, FERMT1, FGA, FGB, FGF16, FGF19, FGF9, FGFBP1, FGFBP2, FGG, FOXC1, FOXD3, FOXI3, FOXL2, FSD1, FZD9, GABBR2, GABRA5, GABRB2, GABRG3, GABRP, GABRQ, GAL, GALNT15, GATA5, GCGR, GCNT3, GDA, GDAP1L1, GDF5, GDNF, GFRA3, GFY, GJB3, GJB6, GNAO1, GNG13, GNG4, GPC2, GPD1, GPR12, GPR156, GPR26, GPR37L1, GPR88, GPT, GREM1, GRIN2C, GRK1, GSG1L, GSTA1, GXYLT2, H1-4, H4C3, H4C4, HABP2, HAO2, HDC, HGFAC, HKDC1, HMGA2, HMSD, HMX2, HORMAD1, HOXD13, HPD, HPDL, HR, HRCT1, HRH3, HRK, HS3ST5, HTR1E, HTR3A, HTR6, ICAM5, IDO1, IFITM5, IFNL1, IGF2BP3, IGFBP1, IGSF1, IGSF23, IL12RB2, IL17C, IL19, IL20RB, IL36RN, INA, INSM1, IP6K3, ISG15, ISL2, ITIH2, IVL, IYD, KBTBD12, KCNB2, KCNC1, KCNE5, KCNG1, KCNH2, KCNH6, KCNJ9, KCNK3, KCNK5, KCNN4, KCNQ2, KCNQ4, KCNS1, KCNU1, KIF1A, KIR2DL4, KIRREL2, KIRREL3, KISS1, KLK2, KLK3, KLK6, KLK8, KRT1, KRT13, KRT16, KRT24, KRT4, KRT6A, KRT6B, KRT6C, KRT77, KRT78, KRT79, KRT81, KRT83, KRT9, KRTDAP, LACRT, LCN2, LCT, LEFTY1, LEMD1, LEP, LGALS7, LGALS7B, LGI3, LHFPL4, LHX2, LHX8, LHX9, LIX1, LMO1, LPO, LRP1B, LRRC15, LRRN4, LRTM2, LUM, LUZP2, LY6D, MAGEA11, MAGEA12, MAGEA3, MAGEA4, MAGEA6, MAGEB1, MAGEB4, MAGEC1, MAGEC2, MAL, MAP7D2, MAPK4, MARCO, MAST1, MAT1A, MATN1, MATN4, MELTF, MGAT5B, MLC1, MMP13, MMP20, MMP3, MMP7, MPPED1, MRAP, MROH2A, MSLN, MT1H, MT3, MUC2, MUC21, MUC4, MUC7, MYBPC3, MYEOV, MYH7, MYOC, MYOM2, MYT1, NAT16, NCAN, NECAB1, NETO1, NEUROG2, NGB, NKX1-2, NKX2-3, NKX2-5, NLRP7, NMU, NOL4, NOTUM, NPTX1, NPW, NR0B1, NR2E1, NRAP, NRK, NRTN, NRXN1, NSG2, NT5DC4, NTS, NTSR1, NTSR2, NWD1, OBP2B, ODAM, OGDHL, OLAH, OLFM3, OLIG1, OMD, OPCML, OPRD1, OPRPN, ORM1, ORM2, P2RX5, PADI3, PAEP, PAH, PCARE, PCDH10, PCDH11X, PCDH8, PCP4, PCP4L1, PCSK1, PCSK1N, PCSK2, PDIA2, PEG3, PGBD5, PGC, PGLYRP4, PGPEP1L, PHF21B, PHGR1, PI15, PI3, PIF1, PKP1, PLA2G4E, PLIN1, PLK5, PLN, PLP1, PNMA3, POMC, POPDC3, POTEJ, POU3F2, POU3F3, POU4F1, POU5F1, PPP1R14C, PRDM13, PRMT8, PROK1, PROM1, PRR18, PRSS1, PRSS12, PRSS3, PRSS33, PRTN3, PSORS1C2, PTGER1, PTPRQ, PTX3, PZP, QRFPR, RAD21L1, RAET1L, RALYL, RAPSN, RASGEF1C, RBFOX3, RCOR2, RGR, RHCG, RHEX, RNF182, RNF222, RPL3L, RPRM, RSPO4, RTBDN, RTL9, RUFY4, RUNDC3A, RYR1, S100A2, S100A7A, S100A8, S100A9, SACK1A, SBSN, SCEL, SCG2, SCG3, SCGB3A1, SCGB3A2, SCGN, SCN2B, SCN7A, SCRT1, SCX, SDR9C7, SEC14L4, SERPINB2, SERPINB3, SEZ6, SEZ6L, SFRP4, SFRP5, SH3GL2, SH3GL3, SHH, SHISA3, SHISA7, SHISA8, SIAH3, SIM1, SLC15A1, SLC1A6, SLC22A31, SLC24A2, SLC26A9, SLC28A1, SLC3A1, SLC4A10, SLC4A4, SLC5A7, SLC5A8, SLC6A14, SLC6A15, SLC8A2, SLCO1A2, SLCO5A1, SLIT1, SLITRK1, SLITRK3, SLURP1, SMIM32, SMIM45, SMOC1, SMPX, SMR3B, SMTNL2, SNAP25, SNCB, SOHLH1, SOX2, SOX8, SPANXB1, SPDYC, SPHKAP, SPIB, SPINK5, SPOCK1, SPRR1B, SRSF12, SSTR1, SSTR5, ST6GAL2, STRA8, SVOP, SYCP1, SYN1, SYNDIG1, SYT10, TAFA3, TAFA4, TAGLN3, TAT, TBC1D3D, TBC1D3E, TBR1, TCEAL2, TCL1B, TERT, TEX101, TEX14, TEX15, TFCP2L1, TFF2, THBS2, TLX1, TLX3, TMCC2, TMEM145, TMEM151A, TMEM171, TMEM179, TMEM213, TMEM74, TMEM82, TMPRSS11E, TMPRSS5, TMSB15A, TNFRSF18, TNNT2, TRH, TRIM55, TRIM67, TRIM71, TRPM5, TRPM8, TTYH1, TUBA3C, TUBB2B, TUNAR, TYRP1, UGT8, UNC13A, UNC93A, UPK1B, UPK3B, USH1C, VCAN, VGLL1, VIL1, VSTM5, VTCN1, VTN, VXN, WIF1, WNT10A, WNT6, WT1, XKR7, ZBTB8B, ZFR2, ZIC1, ZIC3, ZIC4, ZIM2, ZNF280A, ZNF488
